Paper: PMC12143330 (part 2 of 2)
Source: Rummagene, which extracts columns of genes from supplementary tables. Genes are given as human symbols even where the study used another organism, and not in the table's order.

Column: mmc15.xlsx-Sheet1-Unnamed_1
Genes (98): TAF1L FLG FNDC4 RAG1 NOX5 HSD17B13 SLC23A1 MIPOL1 TMEM272 TRIML2 CRABP2 KLF14 SOHLH2 POLR3H SIGLEC5 GAL3ST2 ANKRD63 EFCAB12 KERA CTCF NLRP2 SPINK6 PRSS33 GSTCD SAA4 SPDYC AS3MT SNW1 TRIM62 SNX6 CCNC SVBP PAX5 CCDC85B RGS12 ZBTB42 RET MRGPRE SALL3 PABPC3 BPIFB3 ZNF660 STC1 KIR3DL2 DIS3L2 GCM2 MYPOP HOXD9 TEX29 ADAM32 SCAND3 SERPINC1 SLC6A9 FTCD H3C1 PIWIL2 CATSPERE RPA3 UGDH PF4V1 CEP131 KLF5 DEAF1 NPAP1 DUSP2 OXLD1 RHBDF1 RP1 S100A2 ANTXRL MMP3 PM20D1 SAPCD2 LRTM3 MEX3C BEST4 NUDT1 PPP1R14B TMEM170B H1-4 DDX43 ANGPTL1 KATNAL2 MRGPRG DLK1 CD3E OTOP3 TEX12 GALR1 ARID3C LDHC TRIM66 HSD3B2 MRPL34 CARMIL3 DR1 PRR5 ANO9

Column: mmc16.xlsx-Sheet1-List_of_imprinted_ASE_protein-coding_genes
Genes (14): C1S RDH16 MEST C1R NLRP2 NAP1L5 ZDBF2 PEG10 SMOC2 SGK2 MAGEL2 PEG3 PLAGL1 TIGD1

Column: mmc17.xlsx-Sheet1-Unnamed_1
Genes (1164): DNM1L BBS9 HYKK NAGA MPHOSPH9 FGGY CTSW HPSE NUP98 TTLL7 NEU4 SASS6 P2RX6 CACNA1A RWDD3 DIAPH1 RPL15 FAF1 LRMDA POLR3G GGT1 LAMA5 NDUFAF7 PUS7L PDLIM5 TPTE2 METTL25B AREL1 SNX19 DDX31 ORC2 CEACAM3 CXCL10 TEKT2 POP1 ASB8 RTP4 SLC47A2 CELSR2 ATP6V1C2 SEMA6A PTDSS1 TRAM1 LAMB4 SPTBN2 ITGA8 BAZ2B HIVEP2 TANC1 RDH13 ST7L UNC45A NIF3L1 FAM181B CACHD1 VARS2 CEP104 PAN2 OLFM3 OTUD7B KANK1 DDX51 ITGA2 TIMMDC1 ANKRD10 TWF1 SLC43A2 COG8 SORL1 RHOBTB1 GON4L KIF1B POLE AP4B1 CUL9 KIAA1755 MTOR FIGNL1 CFAP61 CNTNAP2 CAPN13 ABCB10 USP43 NCKAP1 CNMD MYLK ADPRHL1 RSF1 DPYSL5 PRKD3 TMEM132C ZBTB7C MCM9 F13A1 STK10 PIK3R1 TLK1 GPS1 ARHGEF39 TSG101 MTMR6 SARM1 GEMIN5 SLC26A1 NGLY1 SVEP1 ZNF93 FRMPD1 EGFLAM SPICE1 PLAAT4 LSS IFNAR1 GNPTAB JARID2 DUSP12 COMMD4 PGBD4 PSMB2 ARFGEF1 DNPEP ADGRG1 ADAMTS6 PKLR ARAP2 CD96 MYH3 OSGEPL1 MED15 DAB2 ZFP69B TMPO CCDC17 SEZ6L2 ABCC10 LRP1B TNFRSF19 SLC13A2 KANSL3 FRY HR UBR2 ICA1 WDR75 ERGIC3 HAO2 ZBTB4 AHCY CCDC125 COL21A1 DCHS2 ACSL3 NELFE HCK UGT3A1 CFTR KRABD5 TTC21B GLYR1 SMG5 FAR2 SIK3 SYCN EML1 VPS13B CTRB2 UFSP2 UGGT1 NDE1 GADL1 SNX32 SLC2A6 FREM1 ELP2 CLIP2 PGGT1B ZNF561 TTYH2 CFAP161 UBE2R2 SIM2 PDZRN4 NUP88 FBXO16 ABCG5 TEAD2 ANKRD34B CD24 UTP15 FAM162B MON2 CUBN TTI1 NOL12 KANK4 FICD HEATR1 SACS NADSYN1 GPR157 MED25 ALDH4A1 MMRN1 CFAP74 PHLDB2 PRODH2 TRAK2 COL19A1 DOCK8 SLC6A13 EXTL3 PIK3C3 RPS26 ARSK TWNK PAM HAPLN1 CEP120 PIGG ACTR2 PFKP AOAH NAPRT PCM1 USP20 CEP57L1 TRIM31 OST4 QPRT PIMREG LTV1 PHGDH HMCN1 SYDE2 FSTL4 PYROXD1 DTNBP1 RPL26L1 RTTN RPF1 ZNF888 DSCC1 TMCC3 VRK2 ZNF83 TARBP1 LOXL3 MIMS2 ARL6IP4 KIAA0513 CPT1A TUT4 WDFY1 TM7SF2 CCDC88C FMNL1 LRRK2 QTMAN TBATA FARSB TNFRSF10B FBXW10B NXNL2 ATP2A1 SRRM2 MACC1 POC5 FBXW12 EFHD2 CES1 CHPT1 ERBIN PMS2 ZNF713 VNN2 CDH12 GDA DOP1B SIKE1 ITGB5 EVA1A CD72 NPNT MYPN GALT CAPN9 LYRM7 PARP8 BCL9 ZZEF1 GREB1L SCARA3 SULF2 GGT5 MND1 ZSCAN12 TCHP OXSM CHI3L2 RAN EMC1 MICU1 POLE4 TMF1 TTBK2 DHX36 ISM2 PIK3C2A ENTPD4 ITGAV SLC41A2 NDUFA9 MBD4 NELL2 SLC26A7 DNHD1 PIGW ESPNL NOL11 SLC15A2 ZNF532 CIZ1 ATF5 PIKFYVE CNTRL PDS5A DPY19L4 AKR1A1 MEGF10 DNAJC14 DNPH1 SEMA3D NCAPD2 SLC13A5 B9D1 PTPRM NRAP UNC13B CEP128 BYSL SCYL3 WHAMM ROM1 KNTC1 SZT2 PAH CCDC57 GSTZ1 VWA8 SLC46A2 ERMARD ZNF669 TARS1 AIF1L TKFC WDR7 DNAH5 SEMA3G TBC1D31 CROT TMEM106A RHOT1 MYO5B MRPS15 HDAC1 IRAK4 CLTCL1 GCC1 ADD2 DDX46 ETFRF1 ZNF649 DOCK10 SEC31A DARS1 SLFN13 CPNE6 GIT2 MOCOS MSH6 SLIT2 ELAPOR1 CCS ECM1 RNF207 AACS UNC5B POGLUT3 JMJD7 OSCP1 PRICKLE4 FLII FBXL4 DHX57 CCDC102B SEC24D LPIN3 TOMM34 GABPB2 FAAP100 GLE1 PGAP1 SLC27A6 VWA5B1 PTPN23 SDS RWDD4 TRHDE VPS50 URB1 COL11A2 BARD1 DNA2 LLGL2 USP6NL DYNC1I1 GSTP1 MTIF3 HSP90AA1 DISC1 ATXN1L ACO1 NOTCH3 GOLGA5 CNNM1 DEPDC1 ATG2B DPH2 ACTB PPARGC1B MAK16 CSMD2 DHX16 R3HDM2 TMEM161B VWCE GPATCH3 TARS2 IL1A TACR2 C1S MIEN1 CDO1 LMBRD2 ZNF320 GART CLVS2 SEMA5A PKHD1L1 PTPRT GALM CPT2 SCAND3 SLC22A11 CWC22 EXOSC10 RALGPS2 GPR176 HERC2 SEPTIN9 PTRHD1 SPNS2 MAT1A DOK6 SRP72 IPO8 SLC50A1 FIGN MAP3K1 HK2 METTL15 FOCAD ZNF473 ITK WRN CD180 TRIM36 ULK4 SULT1B1 URI1 TRMT61B MYCL TCTN2 ZNF418 TMEM70 DEPDC5 NAT9 SLC25A25 RIOK2 SH2D4A RAD18 ARRDC3 FKBP3 FPR3 RBIS SLIT3 RAPGEF6 PLIN1 ILRUN DNAJC24 VMA12 MON1B WDR41 TTF2 ATP10B CAPN14 VIL1 MRPL4 EYA2 DCBLD2 MDH1B ORMDL2 CHD7 USP24 FKBP15 SLC38A4 TIGD1 ACMSD DGKH CYYR1 SLC11A1 TGS1 RIC1 NF1 GABRP RSPH4A DDX55 ZNFX1 MPEG1 ZNF589 MAPT HERC4 RPA2 MYH14 CHDH FLOT1 MED13L AK7 ZDHHC6 AIFM3 SCN7A CD4 DSC2 SYNPO2L ERCC6 ZBTB40 FAM20B FMO1 NUCLEOLIN SEC22A ZNF599 MTHFD2 ATG2A COG2 MYH7B ANKRD44 PLAT CUL7 SCN4A NAV3 DMXL1 ANPEP SACK1H ENO3 FTSJ3 CTBP2 NAV2 ASPA CHIC2 ITGAE MTRF1 CACNA1I CXCR2 ITGA4 EEA1 CNN2 FARP1 MDN1 DDX27 ZNF197 ZNF300 CEP290 DNAH11 SLC26A11 SMOC2 ALDH7A1 S100P YIPF5 SLC35A5 PPFIA1 COBL CDH20 LGI3 SMYD1 UBE2O KDR COG6 SLC5A10 PRDX1 SDAD1 LRRC20 POLI PARP14 ZNF239 EPHB2 LSR SCARF1 ITGA1 TMEM201 FAT1 CCDC86 SIDT1 ESYT2 CWF19L1 PTPN9 CHD1L SFT2D1 GJA5 BHMT2 MIER3 APIP C1QTNF1 HPS4 POLDIP3 UBA6 ALKBH1 KDM4A BCL2L15 HACL1 GPR161 CACFD1 GNL2 ELAPOR2 ABCA9 PATJ CACNG6 NTPCR ADGRG7 TAF2 ETF1 WDR36 SPAG1 CPNE7 PDZK1IP1 ACTN2 NSA2 NEK10 CNOT12 UBE3B TM7SF3 RMI2 AVL9 PER1 PLEKHH2 LY9 SPDL1 ZNHIT6 DYNLRB1 PIP4K2C EFCAB5 SHMT1 ZNRF2 NWD1 TMEM186 PIK3C2B UTP3 FNBP1 WDR19 SLAMF9 GALNT7 LMAN1 ZNF470 HAUS6 SURF6 SEPTIN7 PIBF1 SGSM1 AK3 CLSPN STAT2 CLDN8 CPAP SEMA3F CNTROB MDH1 WDR3 POLH NT5DC3 PCDH15 PFAS SARS1 ZNF701 IL6ST ABCD2 FUT9 ZNF335 GTPBP8 SEC24C PPP6C TMEM129 SLC66A2 FILIP1L MGAM MRPL33 BICRAL MEGF11 MS4A4A ATP13A5 ALG11 STK17B USP36 EEFSEC TMEM223 COL4A3 RAMAC SUPV3L1 COL16A1 RBM11 TSR1 DNAJC21 IGHMBP2 AFTPH GOSR1 HPDL RIPOR2 ZNF616 SON SLFN11 SPG7 SYT12 PUM3 RABEP1 AGFG1 ZNF570 PHKG1 MYO18B SERPINA9 CDK5RAP2 SLC46A1 TMEM260 POLK RGS14 NCKAP5 PWP2 PLIN4 WDFY4 RUBCN ZNF385A ZDHHC12 APOBEC1 SNX2 CBFA2T2 LRIG3 TOGARAM1 PMM2 GIT1 HNRNPH1 UBAP2 WHRN ACTG1 PBK RAB17 GTF2E1 COPA ADGRF1 MEIOC RDM1 GTPBP4 CDHR1 HIBADH ACAP2 DNM1 RAP1B TMEM50B SGSH ZNF407 TUBB GC BIN3 IL17RA SLC28A2 PDLIM2 WASHC4 ANKAR UBAC2 RMP64 SDR42E2 ALDH1L1 ANXA7 ELN EHBP1L1 ABCA6 DHRS12 MRPL18 CASP9 CRYBG1 B4GALNT3 B3GNT8 PPP2R3C DLGAP3 TXK DSG2 LGR5 ASL FCGR2A IVD FRRS1 SNX29 ALOX15 CPS1 IBTK IFIH1 RNF38 FN3KRP MTHFD2L DNAJC22 WDR46 SMPD2 ROBO1 USH1C UIMC1 TRAPPC8 SCRN3 RASAL1 NES PYROXD2 RRN3 KIF18B PKHD1 ALDH5A1 TRIM23 ZFHX2 PRPF38A TRAPPC1 TSPAN2 GRIN3A MTMR10 PDIA6 MACF1 GLB1L ERICH1 KLK1 ADAMTSL1 CLIC6 F2RL2 IFT122 TAF9 PFN2 PRMT3 EIF2AK1 AOX1 LARS1 RTF2 MGAT5B MIPEP FREM2 MDC1 B3GLCT PRR14L ATP6V0A4 EBF4 UNC93A BCL9L CCT4 GARRE1 ZNF691 SEMA4A KLHDC4 ZNF551 CTH CNTN2 HS3ST1 TBCE TMEM109 GEMIN4 CSMD3 PPP1R16A ITIH5 EXO1 ALDH1L2 TTC3 COL9A1 NBEAL1 RMI1 BROX TBC1D32 CFAP144 XRCC1 ZCCHC8 CLIC1 TNC PLEKHG5 L3MBTL1 EPG5 CHD1 ZMIZ2 TUBB4B ATN1 MCL1 VKORC1 THSD7B CYFIP2 RAB43 CC2D1B BNC2 EVC CTDSP2 ZFYVE9 ZNF814 ABCA1 TTC27 SLC22A9 ABCC6 DCPH1 FAHD2A NDUFV1 GPAT3 IARS2 POLR3K OTOF PARP15 EPB41L4A SLC16A9 NUP35 OSBPL10 SRBD1 RGS9 BPTF ACACB TNK1 VLDLR BSN CFAP53 PDXDC1 ZNF334 UGT1A9 EFCC1 CTSL ABCA10 GBA1 EVPL DNAH9 SSTR3 EPB41L4B FAN1 CTSV RACK1 HERPUD2 PGBD1 GIGYF2 PHYHD1 SAT2 TPRN POLM ADGRF5 ACAD10 THAP4 CCDC85B HMGCLL1 UBXN4 ERAP1 LRP8 ZSWIM8 CEP162 OAZ1 ABCA4 SHPK USP47 WSCD1 SFXN1 BCHE DYSF LRRFIP1 TOPORS AS3MT MTFR1 AFMID ASPSCR1 NAPG ITLN1 ECD EVI5 EVC2 ARHGEF37 MYO15A CPLANE1 MYRFL C21orf140 GJB7 EFR3A TMEM120B ABCC4 TEX10 GMPR ZNF883 ZNF608 LGALS12 STXBP4 LACC1 MBD6 SGSM2 PARPBP DECR1 MOCS2 PBLD TNS3 EIF3F PRDM6 TTN DYNC2I2 ANXA11 RRP1 CAND2 CAPS2 RCC1L SLITRK6 TLN1 CDH23 SLC34A1 HKDC1 FAM220A KCNRG SRSF11 DHRS3 ELAC2 IFI44 NOL6 B4GALNT4 HOMER2 POLR1B CFAP45 RNF123 GRB7 GCFC2 ABCA13 VMO1 LAMA2 WIF1 PPIE CHMP4C NEB DLG5 NOP58 TESK1 NBAS XXYLT1 ROBO2 EXO5 RANBP17 TBC1D16 SEC31B AARS1 ZYG11A C1R CAT PDE4B USF3 NAT10 CLNS1A AMDHD1 THUMPD2 PDE11A SP2 ALG6 COL27A1 MPDZ COL1A2 NOC2L SDSL APOBEC2 PSMB7 CDADC1 RILP IQGAP3 EPB41L2 PMPCA DDX47 HPS5 PKD2 FGR XRCC2 GTF3C3 LOXL2 UBR4 OGDHL H6PD MCRS1 PCDH9 KMO YME1L1 SUOX KIAA0319 HAL DLK2 DAGLB HIGD2A UBTF NELL1 EPS15L1 SPEF2 CXCR1 ERMP1 CLINT1 GPC6 CLDN12 RBM48 CCDC180 SYNE2 BEST4 PLEKHA7 CTNNA3 CCDC137 TRAF3IP2 ITGA7 POLR3B WDR81 NPM2 ZNF586 AGA SEMA6B SCYL2 PALB2 COL11A1 TMEM213 MYO10 TBC1D23 DHRS7C RNASEL RBM19 NBEA TNFSF15 TNS1 MYH4 PMCH GGT7 PTPN4 CSMD1 SCLT1 SCRIB SLC10A5 DYM KDSR ASS1 GASK1B DPYD CGGBP1 DAAM2 VWA3B PID1 PPIC POGZ TNK2 CASTOR1 ITPR2 LAMA3 CAP1 GINS1 HEATR5B WDR6 APC ANKS6 ACOT7 EIF2AK3 CCDC30
